Paper: PMC6504811
Gene lists read by software from the paper's tables and supplementary files (Rummagene). Names were converted to human gene symbols, whatever the organism studied; row order is not kept.

Column: Table_2.xlsx-Sheet1-Unnamed_7
Caption: Full accompanying statistical data can be found in **Supplementary Table 2**  Statistical information relating to differentially upregulated proteins  Click here for additional data file
Genes (112): ADK LAMB1 CD44 ABI3BP COL6A2 COL1A1 PXDN LAMC1 F10 APOE COPB2 ACTR3 PCOLCE2 CXCL6 ACAN ILK TPM3 LGALSL EEF2 DCN COL12A1 ANXA6 SEC23A AHCY SNED1 APOD CALU EHD3 PYGB FN1 CXCL5 PFN1 STC1 MFGE8 FTH1 SVEP1 ECM2 TLN1 ENO1 ATIC ARPC1B TPM4 WNT5A LAMA4 CLTC VCP EMILIN1 SOD2 TUBA4A PAPPA COL16A1 RCN3 NUTF2 THBS3 ANPEP CHI3L1 PDGFD HSP90B1 CXCL1 CAND1 NID2 LAMA1 COL1A2 COL6A3 PGM1 SRPX COL4A1 S100A6 MMP2 COL8A1 SPTAN1 FBN1 GANAB FBLN1 LGALS3BP PKM MYH9 THBS4 STC2 PSMD12 HSPG2 PLEC COL5A2 GAS6 SPTBN1 QSOX1 PAMR1 ANXA5 COL3A1 SERPINE2 LGALS1 CCN5 CD59 LAMA2 SPARC C1S TNFAIP6 CD81 ACTN1 VIM ANGPT1 IGFBP2 COMP NT5E TGFBI COL6A1 RELN POSTN SPON1 THBS1 C1QTNF1 FBN2

Column: Table_1.xlsx-Week_1_vs_2-Unnamed_2
Caption: For a full list of proteins identified in the study please see **Supplementary Table 1**  A full list of proteins identified in the present study  Click here for additional data file
Genes (345): CD81 NPEPPS HSP90AB1 EXT1 COL9A1 ANGPTL4 OLFML3 GAPDH NRP1 CCDC80 CCN5 HSPA8 NID2 VPS35 BGN COL11A1 PDGFRL HGD THBS3 PSMB1 SERPINE1 EMILIN1 FAT4 ARPC3 TEDC1 MAPRE2 APOD CLU SERPINC1 NRP2 LBP LGALSL SERPINE2 F9 LOXL3 COL12A1 CALU ARPC1A MASP1 EEF2 LMNA HSPA5 THBS4 COL1A2 SPP2 CD44 FLNA PSMA1 PGM1 PGK1 NT5E CAP1 MFGE8 ACO1 PTPRF ILK EDIL3 CLEC3B PSMB4 TPM3 S100A6 RCN3 NUTF2 DSG1 PLEC FBLN1 EFEMP2 EHD3 CXCL12 POSTN CFHR5 COL7A1 TFPI PSMB2 APOE CXCL1 CCN2 PSMA5 ACAN ITGBL1 COL3A1 PDGFD LDHA APOC3 CALM1 VCAN MRC2 PRELP COL6A3 THBS1 AZGP1 LAMA4 LGALS1 PAFAH1B1 TIMP2 AHCY DMBT1 SSC5D ALDH1L1 FAT1 ADK PYGL ENPP2 NOTCH2 VNN2 SCUBE3 COL10A1 CLIC4 FERMT3 COL6A2 NPTX1 LCAT SRPX LDHB IGF2R KATNAL2 COL5A2 CHI3L1 IGFBP2 HSPB1 DCN HSP90AA1 PTPRS CEMIP ITGB1 PDE5A ENO1 LUM PCOLCE2 F13A1 OGN FGG FSCN1 C3 IGFBP7 PAPPA CXCL5 FSTL1 THBS2 OIT3 YWHAZ PSMD14 DPYSL2 C8B CLEC11A ATIC MMP2 ACTR2 LAMA2 SVEP1 TAGLN2 ANXA5 COL8A1 TNFAIP6 PRG4 LAMA3 LAMB2 SERPINH1 PSMA3 PCOLCE CALML5 RAN ABI3BP MYH9 ACLY SRPX2 WNT5A GPC1 GNB2 MAMDC2 PLOD1 CASP14 SRGN PGD S100A9 PSMA4 CFH CLIC1 VWF C1R HSP90B1 HSPG2 TNFRSF11B CAND1 KNL1 VIM HOXC10 LAMA1 AEBP1 PTX3 GALK1 PXDN APOM ARPC4 CDH5 LOXL1 TUBA4A TIMP1 NEO1 LRP1 PPIA RBP4 COL1A1 TNXB LTBP1 PTPRD PAMR1 CBR1 EEF1G NID1 PRSS23 S100A1 MFAP2 SPTBN1 LTBP4 MRC1 CCT3 FBN2 PYGB CORO1C TPM4 LAMB1 NOTCH3 ART4 PCYOX1L COL5A1 COMP DYNC1H1 BMP1 VEGFC PRDX1 ITGAV C1S S100A10 VCP PSMA6 RELN PNP SPOCK1 FIBIN APOB CNTN1 PKM JCHAIN STC2 DSP HMCN2 EXT2 VCL SNED1 EIF4A1 USO1 KPNB1 GSN TGFBI CXCL6 PDIA3 GANAB MGP DCD C1QTNF3 COL6A1 ACTN1 FMOD HMCN1 ECM2 ATP6V1E1 ANXA1 COL4A1 LGALS3BP PSMD12 ANGPT1 CLTC GAS6 SPTAN1 PLXDC2 ARPC5 WDR1 UBA1 ADAMTS13 FN1 ARPC2 FBN1 DNM1L GPX3 RAC1 LAMC1 TLN1 TNC ACTN4 GDF6 IGFBP3 CRLF1 CD59 COL16A1 UGP2 RAB7A PSMD2 FBLN5 TGFB1 YWHAE APP MAN2B1 ANPEP CSPG4 ALPL VASP ACTR3 FLNB LYZ COL4A2 CTHRC1 STRADB ALDH1A1 EFEMP1 LOX PSMC3 IGF2 SPON1 SPARC QSOX1 TUBB8 ARPC1B FTH1 STC1 PLOD3 PSMA2 ISLR PFN1 SDCBP HTRA1 F10 LOXL2 FBLN2 XPO1 FTL CFL1 RAB10 PSMB3 OTUB1 LTBP2 MASP2 IGFBP4 CTSD SOD2

Column: Table_1.xlsx-Week_2_vs_3-Unnamed_2
Caption: For a full list of proteins identified in the study please see **Supplementary Table 1**  A full list of proteins identified in the present study  Click here for additional data file
Genes (352): SERPINH1 C8B HSPA5 DCD C1R FIBIN ADK FLNA MASP2 FBLN2 ALDH1A1 OLFML3 PYGB EEF1G PSMB3 CHI3L1 NEO1 TNC COL9A1 TNFRSF11B ACTN4 BGN HSPB1 ILK ISLR ACO1 OIT3 DPYSL2 TGFBI ITGB1 GNB2 ACLY KPNB1 HSP90AA1 TEDC1 CASP14 HSP90B1 POSTN DSG1 LAMB1 COL6A3 LOXL1 ART4 NOTCH2 HOXC10 CFL1 PRELP APOB PGD MYH9 IGFBP4 SDCBP SERPINE1 DCN CPM NID2 SCUBE3 ANGPT1 COL4A2 COL5A1 COL4A1 ATP6V1E1 HTRA1 WNT5A MFAP2 CD59 GALK1 LRP1 UBA1 PAMR1 SVEP1 MASP1 ACTR3 COL16A1 GAS6 GANAB BSG RELN BMP1 LDHB KATNAL2 PLOD1 NPTX1 ITGBL1 SERPINC1 GPX3 AZGP1 SEC23A LDHA LAMC1 LGALSL LUM C3 NRP2 IGF2 APOE C1QTNF1 SPOCK1 SPON1 VNN2 FMOD CAP1 FAT4 SSC5D HMCN1 TFPI F10 PSMB2 APOC3 FAT1 CXCL6 CDH5 LOX SRGN VCAN PCYOX1L LAMA4 LCAT COL1A2 C1QTNF3 PTPRD ITGAV STC1 CTSD CALM1 THBS1 RBP4 CBR1 SRPX2 PCOLCE2 IGFBP2 SERPINE2 SNED1 TLN1 PSMD2 FTL CD81 COL3A1 EHD3 PAPPA LYZ EFEMP1 MMP2 LTBP2 COL7A1 PRSS23 EXT1 PDIA3 CALML5 TPI1 CLTC CCT3 CFHR5 S100A10 COL1A1 COL6A1 PSMA5 LBP HSP90AB1 LGALS1 EMILIN1 EIF4A1 NID1 STC2 TUBA4A CRLF1 RAC1 LTBP1 CAND1 ANXA6 PSMA4 UGP2 CTHRC1 FBN1 NPEPPS FLNB PDGFRL PSMA1 CXCL1 PTX3 CXCL12 PDE5A SPTBN1 HGD PGM1 WDR1 DYNC1H1 HMCN2 PNP PSMA2 DNM1L SRPX LTBP4 PLOD3 COL11A1 GDF6 PSMD12 PCOLCE F13A1 FERMT3 MGP PSMC3 SPTAN1 EDIL3 DMBT1 PLEC PSMB1 APP ANGPTL4 CLU PFN1 CD44 ARPC5 KNL1 NUTF2 FBLN5 FN1 ABI3BP USO1 ATIC S100A6 ECM2 LAMA1 ARPC3 IGF2R THBS4 LOXL2 TPM4 COL8A1 SPP2 ALPL TIMP1 VCL DSP PTPRS TUBB8 LAMB2 MAN2B1 TAGLN2 MFGE8 NT5E S100A1 MRC2 HSPG2 TIMP2 LMNA PDGFD ANXA5 XPO1 PRG4 FBN2 PSMD14 GSN ENO1 AHCY ACAN THBS2 APOD YWHAZ FGG AEBP1 PSMA6 CLIC1 STRADB QSOX1 ARPC1A LGALS3BP JCHAIN HSPA8 MAPRE2 ARPC2 CORO1C F9 COL5A2 OGN LAMA2 PTPRF CNTN1 ENPP2 TNXB ARPC1B VASP LOXL3 ADAMTS13 VPS35 ACTR2 ALDH1L1 CALU CLEC11A ARPC4 YWHAE ANXA1 FSCN1 IGFBP7 RAB7A RCN3 C1S CLIC4 PXDN CXCL5 EEF2 FTH1 FSTL1 PSMA3 EFEMP2 UCN3 RAN SOD2 THBS3 TGFB1 SPARC APOM VCP COL10A1 PPIA CCN2 LAMA3 COMP NRP1 GPC1 IGFBP3 PLXDC2 PGK1 VWF ACTN1 COL6A2 CEMIP PSMB4 PYGL VIM PKM MRC1 TNFAIP6 CLEC3B MAMDC2 CCN5 CFH RAB10 PRDX1 VEGFC CSPG4 GAPDH EXT2 COPB2 CCDC80 TPM3 S100A9 NOTCH3 COL12A1 ANPEP PAFAH1B1 FBLN1

Column: Table_1.xlsx-Week_1_vs_3-Unnamed_2
Caption: For a full list of proteins identified in the study please see **Supplementary Table 1**  A full list of proteins identified in the present study  Click here for additional data file
Genes (350): VNN2 PDIA3 PGM1 APOD MFAP2 COL3A1 RAB10 ITGB1 ATIC MGP STRADB APOM NOTCH3 PSMD12 ANXA5 BSG SERPINH1 F9 IGFBP3 ANGPT1 CALU COL5A1 LDHA COL7A1 HOXC10 CHI3L1 COL6A2 FBLN2 PSMA6 SERPINE1 COL6A3 ACTR3 EEF2 CXCL12 PXDN CXCL5 LGALSL VCL EXT1 UBA1 TNXB TUBB8 PTX3 PKM NRP2 HSP90AB1 OLFML3 GNB2 ACTN4 FBLN5 ARPC1B PYGL DMBT1 PGD ATP6V1E1 ACO1 COPB2 BGN VCAN DYNC1H1 DNM1L SRGN CCT3 SERPINE2 PSMB1 PRELP SPTAN1 TIMP1 FBN1 VEGFC GDF6 JCHAIN TEDC1 LOX ARPC4 SPP2 COL12A1 FERMT3 EDIL3 NOTCH2 CSPG4 CALM1 COMP HSP90B1 APOB PSMA2 STC1 PDGFRL LCAT CLU CEMIP LOXL3 LUM CFHR5 OTUB1 HSPB1 ARPC1A HGD SRPX2 MFGE8 POSTN RCN3 COL10A1 PRSS23 DCN HMCN2 PCYOX1L FN1 SOD2 TIMP2 BMP1 PSMA5 PSMD2 VASP EFEMP1 TGFB1 CORO1C IGF2R LTBP4 GPX3 NT5E GALK1 ITGBL1 LBP EEF1G SVEP1 RAB7A DPYSL2 ENPP2 CPM FSTL1 OGN DSG1 MAMDC2 COL4A2 FAT1 LAMB1 LAMA2 LOXL2 LMNA PRG4 GANAB APOC3 TFPI ENO1 NUTF2 LAMA4 FSCN1 PAFAH1B1 F10 C1R TNC ANGPTL4 PSMA4 NPTX1 RBP4 THBS4 MRC2 PRDX1 EMILIN1 WNT5A ISLR COL11A1 ITGAV ACAN AEBP1 LTBP2 RELN ACTN1 COL9A1 MAPRE2 ART4 HTRA1 ADK SSC5D PTPRD TPM3 PSMD14 DCD LTBP1 ALDH1L1 COL16A1 LOXL1 FBN2 CCN5 SERPINC1 FMOD C1QTNF3 CLIC1 ABI3BP USO1 FBLN1 SPTBN1 PLOD3 THBS3 C1QTNF1 PSMC3 CBR1 FLNA C1S CXCL6 CXCL1 SPON1 YWHAZ CLIC4 GPC1 UGP2 PAMR1 EHD3 F13A1 EFEMP2 MASP1 ADAMTS13 CDH5 NRP1 FTL ANPEP IGF2 CTSD PLOD1 COL4A1 CD59 TPM4 CNTN1 ARPC5 MAN2B1 ALDH1A1 KNL1 ANXA6 PCOLCE2 C8B MRC1 CLTC PTPRS PNP KPNB1 RAC1 NPEPPS ARPC3 GSN LAMA3 XPO1 PCOLCE QSOX1 COL1A2 MASP2 UCN3 AHCY IGFBP7 VCP THBS1 ALPL ARPC2 PDGFD KATNAL2 C3 S100A9 ACLY ACTR2 PTPRF LGALS1 FLNB CALML5 RAN LAMC1 FAT4 COL6A1 PSMA1 LAMB2 TUBA4A PSMB4 GAPDH S100A6 PLEC APOE CASP14 FTH1 PSMA3 ILK EIF4A1 TNFRSF11B PSMB3 PPIA COL8A1 HSP90AA1 SRPX CCN2 HSPG2 HMCN1 EXT2 CTHRC1 COL5A2 CRLF1 GAS6 VPS35 ANXA1 SDCBP CAND1 HSPA8 S100A1 CFL1 VWF NID1 IGFBP2 FIBIN PGK1 TLN1 TPI1 OIT3 PAPPA CLEC3B SNED1 WDR1 CLEC11A VIM NID2 TNFAIP6 CD44 IGFBP4 LAMA1 YWHAE STC2 LYZ TGFBI SCUBE3 MMP2 PYGB MYH9 COL1A1 LRP1 ECM2 PSMB2 LDHB SPARC CFH LGALS3BP PFN1 CAP1 THBS2 NEO1 SPOCK1 PDE5A HSPA5 CCDC80 CD81 PLXDC2 TAGLN2 SEC23A FGG S100A10

Column: fbioe-07-00092.nxml--Gene_name
Caption: 29 relative to week 2. Comprehensive details of these proteins can be found in **Table 2**  Proteins identified as exclusive to or significantly upregulated in sEVs isolated from the culture medium of human osteoblasts derived from three separate donors during the third week of mineralizationUPREGULATED IN WEEK 3NT5EYWHAEMMP2ANPEPANXA2ANXA6APOC3APOEBSGCAV1CPMCTSDCD44CD59CHI3L1COPB2COL6A1COL6A3C1QTNF1CXCL6DCNEEF1GEIF4A1FSCN1FTH1FIBINLGALS1GSNSERPINE2GDF6GNB2ISLRKPNB1PAMR1IGFBP2ITGAVKATNAL2LAMA1LAMA4LAMB1LUMMAMDC2MFAP2NEO1GANABNME2PAPPAPXDNPDGFDPLECPFN1PDIA3S100A10SEC23A7WNT5APTPRDSPTAN1SPTBN1SPON1STC1STC2SRPXVCPTNFAIP6DIFFERENTIALLY UPREGULATED RELATIVE TO WEEK 1ACTR3ARPC1BENO1ANXA5AP2B128CLTCC1SCXCL5ART46F7TLFN1LGALS3BPPYGBGVINP1LAMA2LAMC1S100A6CXCL12TFPITPI1UCN3VIMDIFFERENTIALLY UPREGULATED RELATIVE TO WEEK 2ANGPT1AP2A1APODHSPG2COL12A1COL16A1EEF1A1EEF2EMILIN1CXCL1FBN1FBN2GAS6HOXC10MYH9NID2PGM1PCOLCE2PKMQSOX1SOD2SNED1THBS1TGFBITUBB4BWISP2
Genes (108): LAMA1 CXCL6 GANAB FIBIN ARPC1B LUM EMILIN1 UCN3 LGALS1 PKM COPB2 AP2B1 HOXC10 IGFBP2 GNB2 PXDN COL6A3 MYH9 TNFAIP6 FBN2 TPI1 YWHAE ACTR3 PLEC C1S APOE ANXA2 PCOLCE2 CAV1 ENO1 CHI3L1 QSOX1 KPNB1 SPTBN1 DCN TGFBI STC2 GDF6 ISLR EEF1G ART4 THBS1 APOC3 ITGAV SPTAN1 NME2 TUBB4B SOD2 PDGFD CPM FN1 C1QTNF1 GSN CTSD PYGB ANXA6 EEF1A1 AP2A1 APOD MAMDC2 PTPRD CXCL12 LAMA2 ANGPT1 VCP PGM1 NID2 S100A10 SPON1 GAS6 LGALS3BP SEC23A COL16A1 PAPPA PAMR1 LAMB1 ANXA5 CXCL5 FBN1 EEF2 ANPEP SERPINE2 PFN1 EIF4A1 PDIA3 BSG NEO1 STC1 HSPG2 CCN5 SNED1 NT5E COL12A1 FTH1 COL6A1 MMP2 SRPX CXCL1 TFPI VIM CD44 LAMC1 LAMA4 KATNAL2 FSCN1 MFAP2 CD59 S100A6
